Paper: PMC11839199
Gene lists read by software from the paper's tables and supplementary files (Rummagene). Names were converted to human gene symbols, whatever the organism studied; row order is not kept.

Column: CPR-58-e13746-s001.docx-1-HSPA2
Genes (12): AOPEP, CDKN1A, CDKN2D, CRYAB, IGFBP6, ING1, MAP2K3, RAC1, RBL2, RRAS, TNFAIP2, VIM

Column: CPR-58-e13746-s001.docx-1-CDKN2A
Genes (12): CDKN1C, COL1A2, EIF2S2, IGFBP3, IGFBP4, MAP1LC3B, RAB13, RHOB, SERPINB2, STAT1, TNFAIP3, TSPYL5

Column: CPR-58-e13746-s001.docx-1-SERPINE1
Genes (12): CLTB, CXCL14, ESM1, FILIP1L, HPS5, IFNG, MDM2, MMP1, NME2, OPTN, TES, TP53

Column: CPR-58-e13746-s001.docx-1-CDKN2B
Genes (12): CD44, IGFBP5, IGSF3, IRF5, IRF7, ISG15, NRG1, RAB5B, RABGGTA, RGL2, SMPD1, TFAP2A

Column: CPR-58-e13746-s001.docx-1-CYP1B1
Genes (12): CITED2, CREG1, GSN, HBS1L, IGFBP1, IGFBP7, NDN, RAB31, S100A11, SMURF2, TGFB1I1, THBS1

Column: CPR-58-e13746-s001.docx-1-CCND1
Genes (11): ALDH1A3, CCN2, F3, FN1, GUK1, HTATIP2, IFI16, IGFBP2, PEA15, SOD1, SPARC

Column: CPR-58-e13746-s001.docx-2-HDAC6
Genes (32): ADIG, ALOXE3, AXIN1, BBS12, BNIP3, CMKLR1, DUSP10, EBF2, GDF10, HTR2A, INHBB, LMO3, LPL, LRRC8C, METRNL, NR1D1, NR4A2, PEX11A, PPARD, SH2B2, SIRT1, SIRT6, SMAD6, STEAP4, STK3, TGFB1, TRIB2, TRIB3, VSTM2A, WNT1, ZBTB7C, ZNF385A

Column: CPR-58-e13746-s001.docx-2-ARL4A
Genes (33): AAMDC, ADGRF1, ADRB1, AKT1, ANGPTL8, ATAT1, AXIN2, BBS1, BMP2, CCN4, CCND1, DHRS7B, FAM120B, GDF3, HTR2C, INS, LRP5, MB, NAPEPLD, OSBPL11, PDGFRA, PPARG, PPARGC1A, PTGR3, SOD2, SORT1, STK4, TAF8, TGFB1I1, TMEM64, WNT10B, ZBTB7B, ZFPM2

Column: CPR-58-e13746-s001.docx-2-CDS1
Genes (33): ADIRF, ADRB2, AKT2, ALOX5, ATF2, BBS2, BMAL1, C1QTNF3, CCDC3, CLIP3, DIO2, DKKL1, ENPP1, ERO1A, FFAR4, FGF10, GPER1, KLF5, MEDAG, MMP11, NR4A3, PER2, PRDM16, PRLH, PTPRQ, RGS2, SLC2A4, SLC7A10, SOX13, SREBF1, TNF, TRPM4, XBP1

Column: CPR-58-e13746-s001.docx-2-CEBPA
Genes (32): ADRB3, ALDH6A1, BBS4, BBS9, BMP7, C1QL4, CNTN2, CREBL2, E2F1, ERAP1, FABP4, FERMT2, FFAR2, FRZB, GATA2, LAMB3, LRG1, PIAS1, PID1, RETN, RNASEL, SDF4, SFRP1, SOX8, TLCD3B, TPH1, TRIM32, WNT3A, ZC3H12A, ZFP36, ZFP36L1, ZNF516

Column: CPR-58-e13746-s001.docx-2-CEBPB
Genes (31): ASXL2, CCDC85B, EGR2, FABP3, FNDC5, FOXO1, GATA3, GDF6, GNB3, GRK5, IL6, JDP2, KLF4, MAFB, MAPK14, MSX2, NR4A1, PIM1, PLAC8, PNPLA3, PSMB8, RARRES2, RORA, RUNX1T1, SFRP2, SNAI2, TMEM120A, TRIO, ZBTB16, ZFP36L2, ZFPM1

Column: CPR-58-e13746-s001.docx-2-CEBPD
Genes (30): ADGRF5, ADIPOQ, ARID5B, BSCL2, DDIT3, DLK2, FLCN, FTO, GPX1, HES1, HMGA2, IL11, LEP, MEX3C, NOC3L, NOCT, NPR2, NUDT7, PLCB1, PTGS2, RETREG1, RORC, SOCS1, SULT1E1, TFAP2B, TMEM120B, TRPV4, TTC8, UCP1, WIF1

Column: CPR-58-e13746-s001.docx-3-RUNX2
Genes (32): ACHE, AMELX, AREG, BCAP29, BMPR1A, CAT, CDK6, DHH, DNAI3, DNAJC13, FBL, FGF9, FIGNL1, GDPD2, GLI1, HNRNPC, IARS1, IGF1, NELL1, NOG, NPNT, PTCH1, RDH14, SEMA4D, SKI, SMAD4, SOX2, SUFU, TMEM64, TNFAIP6, WNT11, WNT3A

Column: CPR-58-e13746-s001.docx-3-BGLAP
Genes (30): ACVR2B, BAMBI, BMP2, BMPR1B, DLX5, ESRRA, FGFR2, GDF2, GLI2, HIRA, HNRNPU, IBSP, IGF2, LEF1, LIMD1, LRP3, LRRC17, MAPK11, MAPK14, MYBBP1A, NF1, PPP3CA, SEMA7A, SMAD5, SMOC1, SOX9, TMEM53, TP53INP2, UFL1, WWOX

Column: CPR-58-e13746-s001.docx-3-MIR675
Genes (32): ACVR1, BMP3, BMPR2, CCN1, CITED1, CRIM1, CTNNB1, FASN, FFAR4, GLI3, GREM1, GTPBP4, HAND2, HEMGN, HOXA2, JAG1, LRP5, MAP2K6, NOCT, NOTCH1, PHB1, PTHLH, REST, RIOX1, RRAS2, SFRP1, SMAD6, SOX11, TCIRG1, TP63, TWIST1, TWIST2

Column: CPR-58-e13746-s001.docx-3-MIR665
Genes (32): ASF1A, BMP4, CHRD, CLEC5A, CLIC1, CREB3L1, CYP24A1, EPHA2, FAM20C, FBN2, FGF23, GDF10, GSK3B, HSD17B4, IHH, LGR4, LTF, MEF2C, MSX2, NPPC, PTH1R, RASSF2, RORB, SFRP2, SNAI2, SNRNP200, SPP1, SUCO, TMEM119, WNT3, WNT4, YAP1

Column: CPR-58-e13746-s001.docx-3-TOB1
Genes (31): ALPL, AXIN2, BMP6, CBFB, CCL3, CLTC, CTNNBIP1, DDR2, DDX21, DDX5, HSPE1, IL6R, MEF2D, MYOC, NR1I3, PPARG, PTK2, RANBP3L, RSL1D1, RSPO2, SHH, SIRT7, SMAD1, SMO, SND1, SOX8, SYNCRIP, TENT5A, UCMA, WNT7B, ZHX3

Column: CPR-58-e13746-s001.docx-3-ALYREF
Genes (31): ACVR2A, AKT1, ATF4, ATP5F1B, BMP7, CCN4, CEBPA, DHX9, FBXO5, FZD1, GABBR1, HDAC7, HGF, IFT80, ILK, MEN1, OSTN, PRKACA, RBMX, SATB2, SCUBE3, SHOX2, SMAD3, SNAI1, SP7, TNC, TNF, TNN, TRPM4, TWSG1, WNT10B

Column: CPR-58-e13746-s001.docx-4-SIX2
Genes (17): BMP6, CTNNB1, EIF2AK3, FGFR3, GPLD1, IFT80, MAF, MEX3C, MUSTN1, NFIB, OSR1, PRKG2, RUNX2, SFRP2, SOX9, WNT10B, WNT5B

Column: CPR-58-e13746-s001.docx-4-ARID5A
Genes (16): ADAMTS12, ANXA6, BMPR1A, CCN3, CHADL, CHSY1, COMP, CYTL1, GDF6, MATN1, PTPN11, SCX, SERPINH1, SULF2, TGFB1, WNT2B

Column: CPR-58-e13746-s001.docx-4-ADAMTS7
Genes (16): ATF2, BMPR1B, ECM1, FGF18, GDF5, HOXA11, MDK, NKX3-2, NPPC, POR, SHOX2, SLC39A14, SNX19, TGFBR1, TWSG1, WNT9A

Column: CPR-58-e13746-s001.docx-4-OSR2
Genes (16): AXIN2, BMPR2, BPNT2, CCN4, CREB3L2, EXT1, IHH, LTBP3, MAPK14, MEF2C, NPR2, PTH, RARB, TGFBR2, TSKU, ZBTB16

Column: CPR-58-e13746-s001.docx-4-MBOAT2
Genes (16): AMELX, BMP2, CHST11, COL27A1, EXT2, LNPK, MEF2D, PKDCC, PTHLH, RARG, RFLNA, RFLNB, SMAD3, SMPD3, SNAI2, TRPS1

Column: CPR-58-e13746-s001.docx-4-COL11A1
Genes (16): ACVRL1, BMP4, CCN2, FGF9, GLI3, HES5, HMGA2, MSX2, PTH1R, RB1, SCIN, SMAD7, SOX5, SOX6, WNT7A, ZNF219
